Paper: PMC11567951
Gene lists read by software from the paper's tables and supplementary files (Rummagene). Names were converted to human gene symbols, whatever the organism studied; row order is not kept.

Column: mmc2.xlsx-Proteins-f
Genes (217): ACACA, ACTB, AJM1, ALB, ANXA2, ARID1A, ATP5F1A, ATP5F1B, BUB3, C3, CAVIN1, CCT2, CCT6A, CFP, CKAP4, CLTC, CTTN, DCD, DDX1, DDX17, DDX3X, DDX5, DDX52, DHX15, DHX30, DHX9, DNAJC10, DPF2, DSP, EEF1A1, EIF2S1, EIF2S2, EIF2S3, EIF3CL, EIF3E, ELAVL1, ENO1, EWSR1, FABP5, FAM120A, FAU, FLNA, FLNC, FUS, G3BP1, GAPDH, GRWD1, H1-2, H2AC4, H2BC12, H4C1, HBA1, HBB, HNRNPA1, HNRNPA2B1, HNRNPA3, HNRNPAB, HNRNPC, HNRNPD, HNRNPDL, HNRNPF, HNRNPH1, HNRNPH2, HNRNPH3, HNRNPK, HNRNPU, HNRNPUL1, HRNR, HSPA5, HSPA6, HSPA8, HSPD1, IGF2BP3, ILF3, JUP, KPNA2, KRT1, KRT10, KRT14, KRT16, KRT17, KRT18, KRT19, KRT2, KRT5, KRT6A, KRT6B, KRT7, KRT81, KRT85, KRT9, LMNA, LSM12, MAP4, MVP, NEDD4L, NONO, NPM1, NUCLEOLIN, PABPC1, PAPPA2, PARP1, PDIA6, PES1, PLEC, PPIA, PPM1B, PRDX2, PRSS3, PSPC1, PTBP1, RACK1, RBM3, RNF44, RPL10, RPL10A, RPL11, RPL12, RPL13, RPL13A, RPL14, RPL15, RPL17, RPL18, RPL18A, RPL19, RPL22, RPL23, RPL23A, RPL24, RPL26, RPL27, RPL27A, RPL28, RPL3, RPL31, RPL32, RPL34, RPL35, RPL35A, RPL36A, RPL37, RPL37A, RPL38, RPL4, RPL6, RPL7, RPL7A, RPL8, RPL9, RPS11, RPS12, RPS13, RPS15, RPS15A, RPS16, RPS18, RPS19, RPS2, RPS20, RPS23, RPS24, RPS25, RPS26, RPS27, RPS27A, RPS3, RPS3A, RPS4X, RPS4Y1, RPS5, RPS6, RPS7, RPS8, RPS9, RPSA2, RTCB, RTRAF, SERBP1, SFPQ, SLC25A5, SMARCB1, SMARCE1, SND1, SNRNP70, SNRPB, SNRPD1, SNRPD3, SRSF1, SRSF3, SRSF6, SRSF7, SRSF9, SS18, STAU1, SYNCRIP, TAF15, TFG, THBS1, TIA1, TMSB4X, TOP2A, TRIM47, TSLIG3A, TUBA1B, TUBA4A, TUBB, TUBB4B, TXN, VIM, XRCC5, YBX1, YTHDF3, YWHAH, YWHAQ, YWHAZ, ZFPM2
